Source: Rummagene, which extracts columns of genes from supplementary tables. Genes are given as human symbols even where the study used another organism, and not in the table's order.

Genes (10): ADAM15, DGKZ, FAM13A, FLT1, GDF15, GRIA4, HDAC4, IRF6, SUSD2, TRIM42
Column: 1753-6561-5-S9-S20.nxml--Gene
Caption: versions of the VT test. Specifically, we looked at the overlaps among the top **1**  Top ten genes ranked by SIFT-based VT test p-valueFAM13A1DGKZTRIM42ADAM15FLT1GRIA4IRF6HDAC4GDF15SUSD2

Paper: PMC3287855
